Paper: PMC9838129
Gene lists read by software from the paper's tables and supplementary files (Rummagene). Names were converted to human gene symbols, whatever the organism studied; row order is not kept.

Column: JEV2-11-12272-s004.xlsx-All_proteins_in_KIT-EVs-Unnamed_1
Caption: FCGR2, HPGD, L1CAM, SYK, BTK, CSK, PLCB4, LAT, LAT2, GRB2, TRPV2 and CACNA2D2 (Table **S2**)  Supplementary Information ‐ Comparison of proteins present in huMC‐derived KIT‐EVs (Pfeiffer et al., this study) and GIST exosomes (Atay et al., 2018)  Click here for additional data file
Genes (301): TUBB4B, YKT6, EZR, EPB41L2, ENO2, DNAJA2, MINK1, YWHAG, TPM3, SLC2A3, ALDOC, ADSS2, PGLS, NAPA, RHOG, PSMA6, PRKCB, PLXNB2, RAB8A, FABP5, GDI2, TAGLN2, CNDP2, FERMT3, RPLP0, ATP2B4, UGP2, KRAS, PRDX1, IQGAP1, PAICS, BSG, SLC16A3, CCT5, SRGAP2, ACTN1, PAFAH1B1, CYRIB, OTUB1, PDCD10, HSPB1, EPB41, TCP1, PFN1, IFITM2, CLIC4, GNA13, GRK6, CD44, CMPK1, GOT1, MFGE8, DIAPH1, GSR, TSG101, PTPRA, CD82, LGALS1, RAB10, CCT6A, PDXK, CADM1, NEDD4, SNAP23, ITGB1, ATIC, CBR1, VPS4B, KIT, CNP, ABCC4, ANO6, WDR1, EPHB1, GNB1, VCP, GGT1, TPT1, CORO1C, FKBP1A, MDH1, ENO1, RAB11B, YWHAB, GOLGA7, ANTXR2, TNPO1, ITGA4, BLVRA, CFL1, CACYBP, EFR3A, CCT7, LDHB, STAT1, ARF4, PPP1CA, PRDX6, GAPDH, PSMA7, STK10, WASF2, RAP2B, TWF2, ITGAV, RPL7, RFTN1, EHD4, HSP90AA1, S100A11, SLC1A5, IDH1, PDCD6IP, PLCB3, KPNA2, ARPC2, YWHAH, EEF1G, VIM, RPLP2, VAT1, CKB, TMSB4X, SERPINB1, GNAS, SLC44A1, ITGA2, ARHGDIA, PPP2CA, CD81, CD46, CORO1B, ACLY, DBNL, ATP1B3, KIF14, TMBIM1, USP5, VPS37B, GNAQ, RALA, ACTG2, RHOA, PPP1CC, CPNE1, ACSL4, MTPN, RAB1A, ALDH9A1, LAP3, RPS3, ARRDC1, PACSIN2, RAP1A, PRKAR1A, MSN, PCBP1, GLIPR2, ALDOA, PLEKHO2, HSPA8, LASP1, STXBP2, G6PD, YWHAZ, CAPNS1, RAB14, PGD, CD276, TUBA1B, AHCY, FERMT2, AKR1A1, YES1, RAB2A, CCT8, EEF2, PEBP1, RALB, PPP2R1A, CAP1, DSTN, CCT3, BASP1, NAP1L1, LIMS1, TAOK3, YWHAQ, FLNA, RAC2, ZDHHC5, EHD2, PHGDH, DIP2B, TPI1, F11R, FLNB, CDC42, GNAI3, PGAM1, MTHFD1, GNB2, PPIA, PDIA4, TNIK, PFKP, STOM, NRAS, SLC3A2, CAND1, CCT4, HSPH1, RDX, UBA1, CD9, RAP2C, ESYT1, HSPA4, SDCBP, CAPZA2, TPM4, MARK2, ADAM10, STK26, TWF1, VASP, DNAJB1, CORO1A, SEPTIN7, VCL, IGSF8, CAPZB, NCSTN, HSP90AB1, ARPC5L, PSAT1, SLC1A4, PLEK, BROX, CSTB, LYN, MYL6, CAB39, ZC3HAV1, SND1, PARK7, ARPC1B, RAP1B, PDLIM5, CPNE8, SLC38A2, FASN, CDC37, ANXA2, MVB12A, MYH9, ICAM1, CD63, TFRC, CLTC, PGK1, STK24, GNAI2, RAB5C, PRKAR2A, ITGB3, STXBP3, CAPZA1, RAB7A, GSTP1, EHD1, ITGA5, MPP1, ACTR3, ADD3, RAB5B, AP2A1, ACTR2, TUBA1C, ANXA6, AP2B1, PCNA, FHL1, PSMC3, STIP1, CD59, UNC13D, ANXA1, PAG1, EIF4A1, CCT2, ATP1A1, PLIN3, TLN1, ACTB, ARPC3, PKM, PLSCR1, RPSA, LRRC57, NPEPPS

Column: JEV2-11-12272-s004.xlsx-All_proteins_in_KIT-EVs-Unnamed_9
Genes (122): CDK1, DOCK10, TXN, CALM1, HPGD, NF2, VANGL1, PNP, GSS, PEPD, OSTF1, BTK, RASAL3, NIBAN2, SH3KBP1, MYL12A, SIGLEC6, PITPNB, RAB32, SPN, PLEKHO1, NME1, IQGAP2, RANBP1, ARHGDIB, ADGRE5, IL1RAP, NECTIN2, FYB1, MYO1F, RACK1, SEPTIN11, FMNL1, NUDC, ARF6, SNX5, GCSAML, CAPG, TMC8, SNAP29, HCLS1, FCGR2B, CAPN1, SCARB1, MVB12B, PLCB2, ITGA2B, OAS2, UBC, PYCARD, MYO1C, SNX9, GRB2, ARHGAP18, SYK, TYMS, SNX2, ENPP3, ARHGEF1, L1CAM, VPS25, SPART, SEPTIN2, NARS1, GLOD4, CD55, EFNB1, TXNIP, PTP4A1, LRP4, C16orf54, ARF1, TESC, ARPC4, DPP3, APEH, PALM2AKAP2, RHEX, UBE2N, TARS1, WAS, CIB1, GARS1, NIBAN1, GPX4, DOCK11, DBI, GGT5, PLAUR, GLUL, LAT2, ARF3, SIRPA, FCGR2A, SH2D3C, TRPV2, FDPS, PHACTR4, PAK1, EPB41L1, ANPEP, CD84, LAT, AFDN, ARHGAP25, PSMA5, PLXND1, PTPN6, ACTG1, NSFL1C, AHNAK, CSK, PROCR, AARS1, FAH, CDCA3, CACNA2D2, STMN1, PDAP1, BIN2, ENDOD1, WIPF1

Column: JEV2-11-12272.nxml--Unnamed_2
Caption: to gain insight into potential biological functions. Significantly enriched proteins in KIT‐EVs, particularly in P**1**  Proteins within the indicated categories that are significantly enriched in KIT‐EVs compared to KIT(‐)/CD9(+) EVs; or in P15 KIT‐EVs compared to P120 KIT‐EVsIL6STITGAVLAIR1JAM3ICAMCD59ANXA7ATP1B3SLC2A3IPO5YES1JAK1TAOK3GRB2GNAI3GPSM3RAB6A/BRAB31RRASRHOA/CSEPT11RASAL3
Genes (26): ARF4, GNA13, F11R, GRK6, IQGAP1, ATP2B4, ABCC4, SIGLEC6, RAB14, CADM1, ITGAV, CD81, SIRPA, PALM2AKAP2, SLC44A1, KIT, TRPV2, CSK, DOCK11, ITGA2, PLCB2, FCGR2A, GDI2, RAB8A, GNB1, RAP2B

Column: JEV2-11-12272.nxml--Unnamed_3
Genes (21): NRAS, L1CAM, PRKCB, GNB2, ITGA2B, TMC8, BTK, GNAQ, PLXND1, CDC42, RAB7A, PAG1, PLCB3, ITGB1, SLC3A2, IQGAP2, FCGR2B, ARHGDIB, RAP2C, ATP1A1, CD82

Column: JEV2-11-12272.nxml--Unnamed_4
Genes (12): CD59, GNAS, PAK1, ANTXR2, RAB10, RAB2A, LAT, SEPTIN11, GNAI2, ITGA4, TNIK, KRAS

Column: JEV2-11-12272.nxml--Unnamed_5
Genes (8): EFR3A, GNAI3, RALB, ITGA5, YES1, RAB5C, TAOK3, LAIR1

Column: JEV2-11-12272.nxml--Unnamed_6
Genes (34): CD44, ATP2B4, ITGA2, GNA11, SLC2A14, PLXNB2, SRGAP2, PTPRA, SLC16A1, STAT3, RAP1A, ITGB1, TRPV2, SH2D3C, LYN, GRK6, KIT, FCGR2A, IL10RB, RACGAP1, RAB35, SCRIB, ANXA5, TNIK, ARF4, RHOG, ABCC1, PAG1, F11R, TYK2, PIP5K1A, EPHB1, GNB1, CDC50A

Column: JEV2-11-12272.nxml--Unnamed_7
Genes (27): IGF2R, RAP1B, GNA13, PI4KA, SLC29A1, LAT, STK26, ARHGAP18, ARHGAP25, GNB2, CSK, CD99, SIGLEC6, SLC3A2, DOCK10, NRAS, TMC6, PRKCA, ARF6, PPM1H, NECTIN2, GPRC5C, MAP4K4, ATP2B1, CD151, FCGR2B, ITGA2B

Column: JEV2-11-12272.nxml--Unnamed_8
Genes (24): TNFRSF14, SLC12A7, EPHB1, RP2, SEPTIN9, GNAS, FGR, NCK1, CLIC4, ITGA5, GNAI2, ANTXR2, NECTIN2, LAT2, SYK, CDC42, RANGAP1, SLC7A5, CD82, CADM1, OXSR1, RAB13, KRAS, ATP1A1

Column: JEV2-11-12272.nxml--Unnamed_9
Genes (19): YES1, IPO5, LAIR1, ATP1B3, GRB2, SEPTIN11, ANXA7, JAM3, ITGAV, TAOK3, GPSM3, IL6ST, RAB31, CD59, JAK1, SLC2A3, RRAS, RASAL3, GNAI3

Column: JEV2-11-12272-s003.xlsx-significant_in_KIT-EVs-Column19
Caption: proteins were analyzed using the Perseus software v1.6.14.0 to determine significantly changed proteins (Table **S3**)  Supplementary information  Click here for additional data file
Genes (164): KIT, SIRPA, ATP2B4, RAB5C, ARF4, S100A11, F11R, DIAPH1, RAP2C, PALM2AKAP2, ANXA6, SEPTIN11, GPI, VAT1, KRAS, TPI1, RPSA, SH2D3C, NCSTN, OAS2, PAG1, CDC42, MYL6, PLSCR1, MDH1, PSME1, EFR3A, GNAI2, IQGAP2, PDIA4, ENDOD1, NRAS, ARHGDIB, C16orf54, KPNA2, PAK1, MFGE8, CLTC, BTK, CD82, ITGA4, RAB7A, RAB8A, VPS28, FLNB, PLEKHO2, RALB, TAOK3, GNAI3, FDPS, ESYT1, CSTB, CTTN, EPB41L2, ACSL4, TRPV2, CACYBP, L1CAM, RDX, SND1, ATP1A1, RAB14, PLCB3, DDAH2, AP2B1, EZR, MVB12A, SLC44A1, LRRC57, FLNA, ALDOC, TBXT, CAND1, IQGAP1, ABCC4, SNX2, PLAUR, EFNB1, WASF2, PLEKHO1, FCGR2B, TFRC, RAP2B, SIGLEC6, SLC16A1, TXNIP, RPL7, INPP5D, RAB10, YKT6, ADD3, CD59, CPNE1, CDCA3, CADM1, DIP2B, TMBIM1, CCT7, OSTF1, HLA-C, SLC16A3, AHNAK, CIB1, SLC3A2, SLC1A4, SNAP23, MYO1C, TARS1, UGP2, CD81, TMC8, PRKCB, MTPN, PLXND1, LAIR1, RHEX, GNAS, STXBP2, HPGD, PLIN3, YES1, PLCB2, ANTXR2, TNIK, VPS25, GCSAML, GNB2, HLA-A, GNA13, ITGA5, PDAP1, PGK1, ITGAV, ITGA2, GNB1, IGSF8, NUDC, LAT, EPB41L1, ZDHHC5, ENO2, FCGR2A, ITGA2B, GOLGA7, ITGB1, ARRDC1, CBR1, GDI2, TPBG, DOCK11, EHD2, RFTN1, CD44, SLC1A5, CSK, BSG, SCARB1, FAH, GRK6, RAB2A, GNAQ, DBI, MARK2, PDLIM5

Column: JEV2-11-12272-s003.xlsx-non_significant_in_KIT-EVs-Gene_names
Caption: proteins were analyzed using the Perseus software v1.6.14.0 to determine significantly changed proteins (Table **S3**)  Supplementary information  Click here for additional data file
Genes (321): FSCN1, HNRNPU, DBNL, LDHA, NAPA, CAPNS1, NEDD4, YWHAH, HSPH1, TNPO1, GRB2, DNAJA2, RAP1B, ZC3HAV1, NHERF1, ARPC2, LDHB, UNC13D, CAPZB, PCBP1, PYCARD, WIPF1, PRDX6, PCNA, SNAP29, BASP1, PARK7, DSTN, SEMA7A, PPP1R18, PEPD, RAC2, IL1RAP, PRDX1, ATP5F1A, TWF2, EEF1G, CFL1, ZYX, VPS37B, PDCD10, ACLY, PTPRA, ANXA7, NAP1L4, CAPG, KRT1, LAP3, NIBAN1, SH3BGRL, EHD1, SEPTIN7, CCT4, GLOD4, TMSB10, CHMP5, STXBP3, LGALS1, GGT5, EEF2, PPIA, FERMT3, ANXA1, VCL, SLC38A2, PSAP, ACTR2, CORO1B, MTHFD1, STIP1, SERPINB1, STK26, TLN1, VIM, ANXA5, BLVRA, PTPN6, PHACTR4, CTSD, PSMA5, CNN2, EPB41, ARF6, FMNL1, RAB32, PDCD6, GART, RPS3, HLA-B, CD55, LIMS1, CAB39, ARHGEF1, ANO6, LGALS3BP, USP5, ADAM10, PHGDH, NF2, LAT2, PLXNB2, PAFAH1B1, CACNA2D2, PFN1, CNP, KRT16, ARPC3, PRKAR1A, RPL18, PRKAR2A, CORO1C, HSPE1, CPNE8, ANPEP, ACTB, RALA, KIF14, DDOST, HSPA4, WAS, ACTR3, CD63, RACK1, CCT6A, CCT2, EHD4, PLEK, AFDN, CYRIB, CAP1, CLIC4, PSMC3, RAB5B, TPT1, ANXA11, RRAS, STK10, P4HB, SYK, RPS18, AHCY, PITPNB, TBXT, STAT1, CD276, RASAL3, BIN2, UBA1, PPP1CC, MPP1, IDH1, ATIC, PTGES3, MSN, FERMT2, NSFL1C, ENPP3, CDC37, VANGL1, WDR1, PKM, FASN, ARHGDIA, KRT5, PEBP1, RPLP2, YWHAZ, YWHAB, DNAJB1, GLIPR2, RAB1A, DPP3, TESC, TAGLN2, PSMA2, RNH1, ERBIN, FYB1, ANXA4, KRT9, GPRC5C, VCP, PGD, COTL1, AARS1, GPX4, KIF23, MYH9, F2, KRT2, RAP1A, HSPA8, PPP1CA, NARS1, MIF, ACTG1, PGLS, LRP4, CALR, AIF1, DOCK10, EPHB1, CNDP2, PDXK, YWHAG, TCP1, CMPK1, PSMA6, MVB12B, IST1, CSE1L, OTUB1, ALDH9A1, RHOG, HNRNPA2B1, MINK1, CCT8, RANBP1, YWHAE, SNX5, NAP1L1, YWHAQ, TSG101, APEH, STOM, ALDOA, RASA3, SH3KBP1, HSPD1, SDCBP, ACTN1, KRT10, ARHGAP18, GSR, ENO1, FLOT2, TXN, ARPC1B, STMN1, CLIC1, CKB, AKR1A1, PGAM1, FHL1, TUBA1B, EEF1D, EFHD2, GLUL, BROX, ARPC5L, VASP, TPM3, GDI1, ATP1B3, TYMS, SPN, CAPZA1, GAPDH, CALB2, RPS8, CHMP4B, PACSIN2, PSMB2, FABP5, PDIA3, TBCA, MITD1, GRN, HSPA5, G6PD, PTPRK, PSAT1, CCT3, HCLS1, CD46, SNX9, MDH2, ADSS2, GSTP1, PNP, SRI, YARS1, NIBAN2, SPART, SEPTIN9, ATP2B1, LCP1, NECTIN2, TPM4, TMSB4X, FLOT1, CAPN1, LYN, LASP1, HSP90AB1, RACGAP1, CD84, CORO1A, PROCR, CAST, TWF1, STK24, PRC1, AP2A1, CAPZA2, CD9, ARHGAP25, PAICS, RPN1, MYO1F, RHOA, HSP90AA1, GSS, GOT1, ACTN4, ITGB3, PDCD6IP, PFKP, CCT5, ICAM1, HSPB1

Column: JEV2-11-12272-s003.xlsx-significant_in_P15_KIT-EVs-Gene_names
Caption: proteins were analyzed using the Perseus software v1.6.14.0 to determine significantly changed proteins (Table **S3**)  Supplementary information  Click here for additional data file
Genes (215): GNAS, CSK, HINT3, NRAS, JAG1, F11R, PPP2R1A, SCRIB, SVIP, EHD1, REPS1, DYNC1I2, ATG3, ATP1B3, PLAUR, MPP1, IST1, KIT, PI4KA, OSBP, DNPEP, OTUB1, PLEKHO2, GPSM3, GNA11, AFDN, ACSL4, RAP1B, RPS19, RP2, TRPV2, USP5, WASF2, SLC7A5, FAH, ARHGAP18, STAT3, DSTN, IGF2R, PLEKHF2, CD99, YWHAB, ANXA7, SRGAP2, RAB35, PTPRA, DDB1, TMBIM1, RAB8A, ANPEP, FMNL1, PA2G4, AIDA, KRAS, WDR48, SLC3A2, FGR, DIP2B, CD44, GNA13, STK26, DOCK10, JAM3, GNAI2, ARF6, CDC42, PSME2, ADD1, PSMC2, ENPP3, PSMB1, PLEK, SLC16A1, SPN, TMC6, CLIC4, OXSR1, VWA5A, SEPTIN9, YES1, KIF23, TXNDC17, DBNL, EPHB1, EFHD2, TNFRSF14, ICAM1, GNB1, DARS1, EPB41, SNX2, TESC, ATP2B4, ANXA5, GSTO1, RASAL3, ITGA2B, EPB41L1, GRB2, PGLS, MYO1C, LAT2, FLOT1, GLIPR2, TMEM154, PSAT1, WAS, STXBP5, ADAM9, PLXNB2, ZC3HAV1, SLC12A7, ATP2B1, S100A4, RDX, ADD3, RENBP, TNIK, CD151, COTL1, NCK1, ITGA5, CADM1, ARF4, DDAH2, TBXT, MSRA, PYCARD, EPB41L2, CDC42EP4, PHGDH, CD59, GNB2, SNAP23, LYN, PPM1H, S100A11, NCS1, ITGAV, KPNA2, YWHAH, PAG1, CDC50A, FKBP4, ANTXR2, ALDH9A1, GNG2, RACGAP1, BSG, RANGAP1, HLA-B, FLNA, CLDND1, RFTN1, JAK1, VAT1, CAB39, RHOG, MAP4K4, IL6ST, PRC1, STX4, PSMA7, FCGR2B, YKT6, SYK, TYK2, CD82, ARHGAP25, ZDHHC5, SLC29A1, ESD, LAIR1, VCL, YARS1, CAND1, UBE2M, TAOK3, PGM1, PRKCA, AHNAK, RRAS, GOLGA7, CYRIB, GRK6, KPNB1, GPX4, BASP1, SEPTIN11, PIP5K1A, LAT, CNP, ITGB1, PSMA5, AARS1, ATP1A1, LIMS1, PCBP1, ABCC1, IPO5, CYFIP1, GPRC5C, PDCD10, ARPC5L, RAP1A, LASP1, GCSAML, GNAI3, PDIA4, VANGL1, EHD2, NECTIN2, ITGA2, IL10RB, SIGLEC6

Column: JEV2-11-12272-s003.xlsx-non_significant_in_P15_KIT-EVs-Gene_names
Caption: proteins were analyzed using the Perseus software v1.6.14.0 to determine significantly changed proteins (Table **S3**)  Supplementary information  Click here for additional data file
Genes (423): RPS28, HCLS1, TMSB4X, LAPTM5, GSS, MYO10, PDIA6, MYH9, GYG1, CALR, RPL6, ASAH1, RAB7A, KRT1, RPS16, MINK1, GART, NUCLEOLIN, CD63, PRDX6, CD47, HNRNPA2B1, CAPZA2, LCP1, GALK1, FERMT3, AKR1A1, ADRM1, BST2, SYNCRIP, LDHA, MTHFD1, GLO1, L1CAM, CD99L2, RPL15, STOM, CD84, RPS3, NPM1, ACTR2, RACK1, RHOA, ATIC, RPLP2, CAP1, ARPC1B, ITGB3, RAN, RPL10, CHMP4B, HLA-B, ATXN10, IFIT3, HLA-C, TAGLN2, MDH2, MYO1F, SND1, ILK, CORO1C, CCT2, NIBAN2, CIB1, PLPP1, CD55, NHERF1, ARPC5, DAGLA, PSMA2, CD46, LMNB1, RANBP1, PALM2AKAP2, DOCK11, PCNA, PAFAH1B1, ARHGAP1, NSFL1C, GLUL, GNPDA1, DNAJB1, PPA1, ENSA, TPM4, CAPNS1, PDCD6IP, HSPA8, CDCA3, EFNB1, ITM2B, CCT5, RPL24, STMN2, PRKAR1A, CD276, PGD, FASN, SKP1, ESYT1, RASA2, CCT8, PDCD6, FLNB, ACTB, LRP4, RAB14, HSPH1, HSP90AB1, SEMA7A, ARHGAP15, CAPG, PFN1, KRT5, GDI1, YWHAQ, UBE2K, BLVRA, PAFAH1B2, ATP5F1A, PRDX5, PSMA1, RPSA, RPL12, SH3PXD2B, RHEX, RPL13, RALA, EEF1G, PLIN3, ACLY, IQGAP2, PRKAR2A, TXN, PSMA3, CFL1, STK24, ANXA1, CLTA, ADSS2, IPO7, LAP3, KRT10, SDCBP, ENO2, CHMP6, NTRK1, CSTB, CKB, SRSF3, CCT3, ANXA6, PGK1, HSPE1, ARHGDIA, CAPN1, EFR3A, ERBIN, PSMG1, EIF3J, SLC44A1, RPL18, PRNP, CANX, RPS2, PPP1CC, SNX5, GIPC1, HSP90AA1, UFM1, NIBAN1, PDLIM5, RALB, UBASH3B, TARS1, FSCN1, KIF2A, CPPED1, EHD4, MSN, NACA, HLA-G, PPIB, LPXN, MDH1, TCP1, ADAM10, XRCC6, DUT, ARHGDIB, MIF, TLN1, PLSCR1, GFPT1, CLTC, SNX17, ALDOA, VCP, TPI1, GOT1, XPO1, HSPD1, RPS21, PSME1, SQSTM1, IDH1, PTPN6, CMPK1, PAK2, PFKP, UBA7, BROX, RPS18, CALB2, PYGL, COPB2, CD81, PPIA, ABI1, IFIT1, DIAPH1, RPL11, CACNA2D2, GNAQ, RAB32, NAPG, UGP2, MYL6, HSPA9, HNRNPL, SLC1A5, SLC16A3, RPN1, PPP1R12A, PFKL, VDAC1, ACTN4, VARS1, PAICS, MAT2A, PTPRJ, YWHAE, KRT2, CLIC1, H4C1, MVB12A, CCT4, CTSD, OLA1, ACAT2, LCP2, STXBP3, STAT1, CORO1A, PKM, SLC1A4, HSD17B4, P4HB, TPM3, TYMS, TUBB4B, HSPA4, INPP5D, NAP1L1, CBFB, DOCK2, APEH, HLA-A, CCT7, RASA3, CACYBP, TSG101, PHACTR4, RPS6, CCT6A, OAS2, PEPD, ITGA4, VIM, ZYX, LGALS3, ALDOC, PHB1, EZR, FHL2, SH3BGRL3, SIGLEC5, PLXND1, YWHAZ, F2, RAB2A, NAMPT, NUDC, NCSTN, B2M, NEO1, EEF1D, PNP, LGALS1, RAC2, HSPA5, VTA1, CEP55, VPS4B, CNDP2, PSMB2, PRDX1, CS, LDHB, PACSIN2, SPART, TMC8, SRI, RPS14, FHL1, SERPINB1, STRAP, PDIA3, VPS25, ANO6, OAS1, CD9, ENO1, CAPZA1, GIGYF2, VASP, DNM2, SUGT1, MYADM, TWF2, RPS8, CORO1B, GSTM3, HNRNPU, RPL7, SH3KBP1, TPT1, BTK, SYTL4, TFRC, TBXT, TXNRD1, STXBP2, EIF4H, PLEKHO1, HNRNPH1, PRKCB, ANXA11, DYNC1H1, RPL19, MFGE8, FDPS, RPS3A, GAPDH, GSTP1, NAPA, FERMT2, YWHAG, CTPS1, STK10, IGSF8, GDI2, ARPC2, TMSB10, RPL18A, CAPZB, UBA1, SLC25A5, PDLIM1, HSPB1, HSP90B1, RPS24, TUBB, AHCY, RAP2C, ACTR3, ANXA4, ABCC4, VPS28, SSR4, EIF2S2, RAB8B, KRT9, HPGD, EEF2, NAP1L4, STIP1, CBR1, GSN, ERP29, ACTBL2, ARPC3, PSMD11, PEBP1, RNH1, G6PD, STMN1, VPS37B, DYNLL1, SEPTIN7, AP2A1, YBX1, TXNL1, GNS, DBI, SH3BGRL, PARK7, GRN, FRMD8, SCARB1, NARS1, GPI, MARK2, TUBB3, LGALS9, ACTG1, WDR1, DAG1, KIF14, CIT, IQGAP1, GSR, UNC13D

Column: JEV2-11-12272-s003.xlsx-log2_normalized_KIT-EVs-Gene_names
Caption: proteins were analyzed using the Perseus software v1.6.14.0 to determine significantly changed proteins (Table **S3**)  Supplementary information  Click here for additional data file
Genes (363): NSFL1C, PDCD10, ESYT1, OSTF1, SYK, CKB, LCP1, PRKAR1A, PSAT1, GOT1, PDIA3, GNAI2, EHD4, PPP1R18, BTK, ANXA6, CORO1A, PALM2AKAP2, TAOK3, H4C1, FLNA, HSPA5, S100A11, TBCA, HLA-C, NEDD4, ARRDC1, PDLIM5, BSG, RAP1B, YWHAH, CAST, ANXA7, PEBP1, EPB41L2, IDH1, GAPDH, STAT1, TPM3, CCT3, TPT1, MTPN, C16orf54, TPI1, L1CAM, PFN1, GNAQ, VCP, ITGA5, RDX, IGSF8, GLUL, ALDOC, HSPA8, EPHB1, ACTN1, LAP3, CHMP4B, ZC3HAV1, PGD, FHL1, ADD3, RPS3, SPART, PRDX1, TRPV2, SH3KBP1, ENO1, AFDN, ARPC5L, SLC1A4, YWHAB, PPIA, PTPN6, RAB32, PFKP, CORO1C, TUBA1B, UBA1, ACTR2, RPN1, PTPRA, CD84, SEMA7A, ENPP3, AHNAK, CTTN, DOCK10, MYO1C, ARHGDIA, DDAH2, MYH9, ACTR3, SND1, ANXA1, CLTC, ANXA11, CIB1, ATP1B3, SH2D3C, EPB41L1, FCGR2A, STXBP3, FASN, HSP90AB1, CYRIB, YWHAZ, CAPN1, EEF1D, GART, VPS37B, VASP, CAP1, RAP1A, LDHA, TNPO1, VIM, GNA13, MVB12A, LGALS3BP, MIF, NARS1, FMNL1, TCP1, MTHFD1, RNH1, PLXND1, TMBIM1, GGT5, CD44, PLCB2, GNAI3, CCT4, VPS28, NRAS, STOM, LDHB, PLXNB2, HPGD, PPP1CC, ANXA5, MPP1, NIBAN2, EEF1G, GDI2, IQGAP2, ITGA4, APEH, PHGDH, PCBP1, ABCC4, ATP2B4, ADSS2, TWF2, HLA-B, CD55, ERBIN, ARHGEF1, GNAS, ITGA2, CACYBP, PAFAH1B1, SLC44A1, G6PD, FDPS, CORO1B, RASAL3, PDXK, LASP1, ZDHHC5, ALDOA, PGLS, TPM4, RACK1, YWHAQ, CCT7, TAGLN2, NECTIN2, DBNL, GSTP1, KRAS, CCT2, ATP2B1, CLIC1, EFR3A, HSPB1, MYL6, EHD1, RHOA, LAIR1, PAG1, VANGL1, ACTB, WASF2, SLC16A1, PLCB3, HSPH1, MFGE8, EZR, PYCARD, INPP5D, TYMS, FCGR2B, CCT5, YES1, RAP2C, ATP1A1, BLVRA, CCT8, YKT6, CSK, NAPA, ANPEP, SLC3A2, NAP1L4, GSS, EPB41, WAS, EEF2, ALDH9A1, CD276, VAT1, IQGAP1, TARS1, UGP2, NIBAN1, GNB1, VPS25, EFNB1, AARS1, PLAUR, PDCD6, HSP90AA1, FLNB, ARHGAP25, HSPD1, CACNA2D2, RAC2, TSG101, WDR1, PLSCR1, LAT2, PRDX6, CD63, PLEKHO1, SIGLEC6, PAK1, GRB2, GLIPR2, PSME1, HLA-A, RAB5C, DIP2B, AHCY, VCL, PCNA, PTPRK, ACTN4, IST1, NAP1L1, CNP, FABP5, PGAM1, DIAPH1, CAND1, MARK2, RACGAP1, RAB14, PSMB2, TESC, ITGB1, ICAM1, EFHD2, FERMT3, ACLY, GPI, AP2B1, CALB2, PGK1, SH3BGRL, RPSA, OAS2, RAB7A, TFRC, KPNA2, PLEKHO2, CAB39, GSR, YWHAE, NHERF1, SCARB1, ENO2, NCSTN, MYO1F, FYB1, LGALS1, TPBG, SDCBP, CAPG, CAPNS1, RHEX, MINK1, CAPZB, MVB12B, TNIK, CBR1, STK24, ARPC2, HSPA4, FSCN1, CD82, PSMA2, ANXA4, ANO6, PEPD, RAB8A, MSN, MDH1, GOLGA7, SNAP29, RFTN1, DOCK11, SPN, CNDP2, ATIC, TBXT, RPS8, PDCD6IP, RASA3, STK10, GCSAML, ADAM10, RAB1A, WIPF1, TLN1, ARHGAP18, SNX5, ARPC3, LRP4, RPS18, PLEK, CADM1, TXNIP, GNB2, RHOG, UNC13D, PRKCB, CAPZA1, STXBP2, ITGAV, SLC1A5, FERMT2, SIRPA, ITGA2B, PKM, PNP, PLIN3, PAICS, HCLS1, SERPINB1, USP5, P4HB, PACSIN2

Column: JEV2-11-12272-s003.xlsx-log2_normalized_P15_KIT-EVs-Gene_names; JEV2-11-12272-s003.xlsx-log2_normalized_P15_KIT-EVs-Gene_names_1
Caption: proteins were analyzed using the Perseus software v1.6.14.0 to determine significantly changed proteins (Table **S3**)  Supplementary information  Click here for additional data file
Genes (388): LAT2, ABCC1, MYO1C, EHD1, PEPD, ATXN10, ICAM1, HSP90AB1, CCT5, DIP2B, LGALS9, DNM2, DAGLA, FMNL1, CD84, CD276, AFDN, VPS28, NCS1, L1CAM, SPART, ACSL4, MTHFD1, KPNB1, EHD2, MYO1F, PI4KA, ARHGAP1, GRK6, CIB1, CAPZB, ANXA6, SIGLEC6, FLNB, PDCD10, CAB39, STAT3, PRKAR2A, YWHAE, CYRIB, ACLY, CSK, CLTC, CAND1, STOM, AHNAK, RAB7A, LAP3, CD63, OLA1, MSN, HLA-C, RNH1, RPL15, LAIR1, RACGAP1, NHERF1, TYMS, NSFL1C, FCGR2B, SDCBP, CORO1B, RAB32, ENPP3, PROCR, FSCN1, F11R, PSME2, PKM, ASAH1, EFNB1, PSMA3, IQGAP1, HPGD, ACTG1, GPRC5C, PYGL, ITGB3, SNX2, PSMC2, CORO1A, TESC, FERMT2, VPS37B, AP2A1, WDR1, RHEX, GYG1, TARS1, PTPN6, GART, CAPNS1, AHCY, IGSF8, CCT6A, TYK2, YES1, GNAQ, MYH9, DOCK11, BSG, SRI, YKT6, ACTN4, PFKP, SLC12A7, PRKCA, APEH, GSR, ACTR2, FCER1G, GNAS, FLNA, ACTR3, SCARB1, RPL12, PDCD6IP, CALB2, WASF2, CD99, PTPRA, UNC13D, PAICS, TBXT, CLTA, RACK1, GNB1, MFGE8, BLVRA, SLC3A2, STK24, RAB8A, ATP2B4, CHMP6, SH3BGRL3, KIT, GNAI2, GDI2, RAB35, EIF4H, ZYX, PSMB1, CYFIP1, SLC16A1, GNA11, ANXA5, IL6ST, ANXA4, YWHAH, REPS1, NAPA, AKR1A1, PLXND1, ARPC2, EPB41, EEF2, TRPV2, RASAL3, PPA1, CCT7, SQSTM1, YWHAG, SLC7A5, GCSAML, VWA5A, ARHGAP18, TFRC, DDAH2, EEF1D, DBNL, TLN1, DARS1, PLEK, PALM2AKAP2, EFHD2, GLIPR2, EPHB1, NECTIN2, CBR1, SIGLEC5, GOLGA7, NIBAN2, GRN, SLC1A5, PLIN3, VCL, PGD, CCT4, YWHAQ, TXNRD1, CD44, TWF2, RAB14, SLC44A1, RAB2A, MPP1, HLA-B, RAB8B, ITGA5, DNAJB1, FKBP4, MAP4K4, LDHB, ERBIN, CCT2, IQGAP2, TSG101, STX4, PDLIM5, LMNB1, UBA1, MARK2, CORO1C, RAC2, VPS25, G6PD, CD59, RPL19, VARS1, FERMT3, PHACTR4, VCP, RPS18, CAPZA1, ARHGAP15, STK10, FASN, CAPZA2, SRGAP2, ANPEP, EZR, CTPS1, ITM2B, MDH1, MVB12A, IGF2R, SUGT1, HCLS1, CLIC1, PPM1H, YBX1, STRAP, BTK, PYCARD, CD55, GSTO1, ITGA4, LYN, OSBP, ATP1A1, GNG2, IFIT3, OTUB1, KIF14, ATP2B1, KIF23, UBASH3B, STXBP5, CIT, ESYT1, PLXNB2, PAG1, ENO1, AARS1, CNP, LDHA, ANXA11, ZC3HAV1, IDH1, LRP4, ITGA2B, LPXN, PNP, LAT, TPM4, LGALS1, CD99L2, TMC8, PDLIM1, PRC1, IFIT1, FLOT1, SH3BGRL, MAT2A, PHB1, ANO6, SPN, TAGLN2, PGLS, DOCK2, EPB41L1, PRKAR1A, PLSCR1, TMBIM1, OSTF1, ALDH9A1, JAK1, GNAI3, DOCK10, HSPB1, SNAP23, CNDP2, PHGDH, RANBP1, HSPA4, CBFB, TXNDC17, KRAS, DYNLL1, HSPA8, ATG3, ARPC5L, ZDHHC5, JAM3, RANGAP1, ACSL3, ARPC1B, UBE2K, EHD4, EPB41L2, SLC29A1, ARF4, TAOK3, PRNP, SLC1A4, SVIP, RFTN1, CAPN1, HSPH1, PRKCB, HLA-A, SEMA7A, OAS2, CADM1, STXBP2, PAFAH1B1, PPP1R12A, RHOG, EEF1G, GNA13, S100A4, VASP, EIF3J, CDC42EP4, RASA3, RPLP2, GFPT1, BST2, NRAS, PPP1CC, ATP1B3, TMC6, SNX17, ADAM10, CCT3, ARHGAP25, UBA7, IPO5, DIAPH1, PLAUR, CD82, ENO2, LCP1, CD151, ILK, NAP1L1, PSAT1, ANXA7, SYK, ADSS2, MINK1, GNB2, USP5, STAT1, VAT1, ITGB1, ITGAV, PAFAH1B2, PGK1, CAPG, IPO7, NIBAN1, NCSTN, PTPRJ, TNIK, STXBP3, ATIC, WAS
